Paper: PMC11900810
Source: Rummagene, which extracts columns of genes from supplementary tables. Genes are given as human symbols even where the study used another organism, and not in the table's order.

Column: ijbsv21p2155.nxml-Table_3-Gene_symbol
Genes (5): CLDN11 VWF CDH5 PECAM1 ANGPT2

Column: ijbsv21p2155.nxml-Table_13-Tumour_type
Genes (6): VWF CD34 CLDN11 CDH5 MCAM CLDN5
